Paper: PMC8889150
Source: Rummagene, which extracts columns of genes from supplementary tables. Genes are given as human symbols even where the study used another organism, and not in the table's order.

Column: mmc6.xlsx-Methy_Corr_selected_genes-Gene
Caption: (Tet1, Tet2 and Tet3) and DNA methylases (Dnmt1 and Dnmt3a) expressions (Figure 5A and **Data S5**)  Data S5. Correlations between gene expression and Reactome pathways with DNA methylation, related to Figure 5
Genes (102): PDHA1, MAT2B, ACLY, GCAT, SLC7A5, ACO2, ATF7IP, SHMT2, LDHC, ENOPH1, KMT2B, TET1, SETD1B, GLS2, IDH2, APIP, KDM1A, KDM6B, MTHFR, DLD, MTHFS, MTR, KDM2B, KDM7A, DHFR, SUCLG1, ME2, IDH3A, SETD1A, TET3, FH, AHCY, IDH3B, MDH1, MAT2A, UHRF1, MTHFD1, KDM5C, SHMT1, NSD3, KDM5A, BHMT, PHGDH, DNMT3L, GLDC, SDHA, TET2, LDHB, SUCLG2, DLST, OGDH, MTHFD1L, KMT2C, PSPH, GLS, MTAP, ADI1, GOT1, SLC25A10, DNMT1, GLUD1, TYMS, SLC25A11, PRDM9, SLC46A1, SUCLA2, MRI1, GOT2, DNMT3A, DNMT3B, IDH3G, SETD7, LDHA, CS, GLUL, MDH2, MTHFD2, IDH1, ALDH2, EZH1, PKM, MTRR, KMT2E, KMT2A, MTHFD2L, ACO1, KDM6A, SDHD, ME3, PSAT1, EED, SDHB, EZH2, L2HGDH, MAT1A, KMT2D, OGDHL, SLC25A32, SETD3, PDHB, KDM5B, SDHC
